Paper: PMC4503981
Source: Rummagene, which extracts columns of genes from supplementary tables. Genes are given as human symbols even where the study used another organism, and not in the table's order.

Column: srep11999-s2.xls-SuppData1_HRG_CIDERRegNet-Supplementary_Data_1
Caption: Supplementary Data 1-6
Genes (30): TBP FOXO3 TCF7L2 FOXC1 SRF NFYA POU2F2 JUNB NFATC2 MZF1 ELK1 CREB1 IRF1 FOXP1 JUND FOS FOXF2 E2F1 JUN E2F4 FOSL2 NFYB FOSL1 GABPA E2F3 ZBTB33 NRF1 NKX3-1 ELK4 FOXP2

Column: srep11999-s2.xls-SuppData2_EGF_CIDERRegNet-Supplementary_Data_2
Caption: Supplementary Data 1-6
Genes (17): E2F1 NKX3-1 E2F3 NFYA GABPA ELK4 NRF1 E2F4 NFYB FOXC1 TBP ELK1 RELA EGR2 CREB1 FOXO3 SRF

Column: srep11999-s2.xls-SuppData3_HRG-EGF_RegNet_inters-Supplementary_Data_3
Caption: Supplementary Data 1-6
Genes (12): E2F3 NFYB FOXC1 TBP E2F4 NRF1 ELK1 NFYA E2F1 NKX3-1 GABPA SRF

Column: srep11999-s2.xls-SuppData4_HistoneCluster-Supplementary_Data_4
Caption: Supplementary Data 1-6
Genes (29): H2AC12 DBP H2BC26 DALRD3 H2AC6 H1-3 H2AC21 H3C4 H2BC3 H4C6 H3C2 H3C7 BCAR3 H4C3 H3C6 H3C11 CITED4 HES1 H3C10 H3C3 H2AC13 H3C12 H2AC15 H2BC13 H2AC17 H2AC8 H3C8 H3C1 H2AC11

Column: srep11999-s2.xls-SuppData5_HRG_SRF_RegCascade-Unnamed_1
Caption: Supplementary Data 1-6
Genes (7): SRF JUNB IRF1 FOXO3 FOSL1 FOS JUN
